Paper: PMC8523068
Source: Rummagene, which extracts columns of genes from supplementary tables. Genes are given as human symbols even where the study used another organism, and not in the table's order.

Column: pcbi.1009450.s009.xlsx-Module_1-Genes
Caption: 5 gene co-expression modules associated with the Z matrix. The modules are given in **S5 File**  Gene modules.(XLSX)  Click here for additional data file
Genes (224): ABCA3, ABR, ACACA, ACADM, ACLY, ACSL5, ADAM28, ADAM33, ADAM9, ADGRF5, ALCAM, AMFR, ANKRD12, ANO6, AP1G2, AP1S3, AP2A2, AP3S2, APMAP, ARG2, ARHGAP12, ARHGAP29, ARHGAP5, ARID4B, ASAH1, ATL2, ATL3, ATP11A, BACH1, BAZ2B, BCAM, C2orf68, CAST, CCNG2, CD38, CD44, CD47, CDC50A, CDO1, CDS1, CELSR2, CERT1, CFI, CGNL1, CPNE3, CRIM1, CTSH, CYB561, CYBRD1, CYP7B1, DAB2IP, DDR1, DHCR24, DHRS7, DNAJC3, DOCK9, DPYD, DRAM1, DRAM2, DSG2, EFEMP1, EGFR, ELAPOR1, ENPP4, ENPP5, ESRP1, ETV4, EXPH5, EXT2, F11R, FADS1, FADS2, FADS3, FAT1, FBLN5, FBXO9, FCHO2, FILIP1, FKBP11, FNDC3A, FOXP4, GDA, GGCX, GNPAT, GOLGA4, GOLGB1, GPAM, GPRC5A, GRAMD1C, GSTO1, IL13RA1, IL1R1, INSIG1, IQGAP1, ISCA2, ITGA3, ITGA7, IVNS1ABP, JUP, KDM3A, KIAA0319L, KTN1, LACTB2, LAMB3, LLGL2, LMO7, LPCAT1, LRRK2, LTBP2, MAN1A1, MBIP, MCCC1, MCF2L2, MCFD2, MCU, MECOM, MFSD2A, MGAT4A, MGAT4B, MICAL2, MID1IP1, MPC2, MSRB3, MTCH1, MTUS1, MYH14, MYL12B, MYO9A, MYOF, MYRF, NAPSA, NBR1, NCKAP1, NCOA4, NDRG2, NDUFV2, NECTIN2, NEDD9, NET1, NPEPPS, NPNT, NR1D2, NUDT9, OSBPL3, PACC1, PAPSS1, PATJ, PDCD6IP, PDK2, PFKFB2, PIK3C2A, PLBD1, PLXNB2, PPP2R5A, PRDX6, PREPL, PRKCI, PTGIS, PTPN12, PTPRF, RAB11FIP1, RBM47, RDX, RGL2, RHEB, RIMOC1, SARAF, SCARB2, SCEL, SCN9A, SCP2, SDC1, SDC4, SELENBP1, SEMA3C, SERPINI1, SHROOM3, SLC11A2, SLC22A3, SLC25A16, SLC39A8, SLC60A1, SMS, SNX25, SNX27, SNX4, SPTBN1, SREBF1, ST3GAL1, STAT3, SUCLG2, SUSD2, SUSD6, SYPL1, TAGLN2, TARBP1, TAX1BP1, TC2N, TGM2, TIMM22, TM9SF3, TMBIM6, TMC4, TMEM106C, TMEM150A, TMEM168, TMEM41B, TMEM63B, TMT1A, TNS1, TSC22D1, TSPAN13, UBAC2, UNC13B, USP3, USP54, WARS1, WASL, WDFY3, WWC1, WWP1, XDH, ZDHHC3, ZDHHC9

Column: pcbi.1009450.s009.xlsx-Module_2-Genes
Caption: 5 gene co-expression modules associated with the Z matrix. The modules are given in **S5 File**  Gene modules.(XLSX)  Click here for additional data file
Genes (203): ABCA9, ACTR1B, ADD1, AFF4, AHCYL2, AIDA, AKAP12, AKR1E2, AKT3, AP1S2, AP4E1, ARHGAP20, ARHGAP21, ARHGAP24, ARHGAP31, ARHGAP32, ARHGEF10, ARID5B, ART3, ASAP2, ATP2C1, B3GNT2, B4GALT5, BACE2, BNC2, BTBD1, BTBD3, BZW2, C1orf21, CAB39L, CABLES1, CADM1, CAMSAP2, CAPG, CAPN5, CCDC88A, CDC42BPA, CDK2, CEP152, CEP170, CERS6, CFAP263, CFL2, CHL1, CHN2, CLCN4, CLCN6, CLDND1, CLIC4, COMT, COPS2, CREB3L2, CRYAB, CSNK2A2, CTDSP2, CTNNA1, CTTN, DAAM1, DENND5A, DHODH, DMXL2, DNAJC13, DOCK1, DOCK7, DOP1B, DPYSL2, DYNC1LI2, EDNRB, EGFLAM, EHBP1, EID1, ELMO2, EMP1, ENC1, EPS8, ERF, ETV5, FARP1, FBLN2, FBXW2, FGD6, FOLH1, FRAS1, GAB1, GALK2, GAS7, GHR, GIPC1, GM2A, GNAI1, GPATCH8, GPNMB, HIPK2, HMCN1, IFRD1, IL33, IST1, ITPKC, JUN, KCTD9, KDM6B, KIAA1191, KIF1B, KIF21A, KIF3C, KIFC3, KLHL5, LAMP2, LARGE1, LGALS8, LGI4, LHFPL2, LIMA1, LIMD1, LPCAT2, LRRFIP2, LYST, MAGEH1, MAP4, MAPK6, MBNL2, MMP2, MOCOS, NAV2, NFE2L2, NQO1, NRCAM, NTN4, PANX1, PAPPA, PHC2, PICALM, PKNOX2, PLCB4, PLEKHO2, PLXDC1, PMEL, PPFIBP1, PPP2CB, PSME4, PTK2, PTPRG, PYROXD2, RAB38, RELL1, RENBP, RND3, RNF144A, RNF6, RPS6KA2, RTKN, S100A6, SASH1, SCG3, SDC3, SEC14L1, SEC24B, SECISBP2L, SEMA4C, SERPINE2, SGPL1, SH3BP4, SHC4, SIN3B, SLC18B1, SLC24A5, SLC25A25, SLC30A9, SLC39A14, SLCO3A1, SNTB1, SPAG9, SPPL2A, SQSTM1, SRCIN1, STARD9, STIM1, SYNE2, TANC2, TAX1BP3, TENM3, TEX2, TIGAR, TMCC2, TNK2, TOM1L2, TRIOBP, TRPM7, TTL, TUBB2A, UBL3, USP42, USP6NL, USP8, VAMP3, VAMP5, WEE1, WWC3, ZCCHC14, ZEB2, ZFAND5, ZNF462, ZNF503

Column: pcbi.1009450.s009.xlsx-Module_3-Genes
Caption: 5 gene co-expression modules associated with the Z matrix. The modules are given in **S5 File**  Gene modules.(XLSX)  Click here for additional data file
Genes (157): ADAMTS17, ADAMTS2, ADCY3, ADK, ALDH1L2, ALPL, AMOT, AMOTL2, ANO5, ASPSCR1, AXL, BAG2, BICC1, C1QTNF6, C1orf198, CALD1, CALU, CASK, CCDC150, CCDC80, CD200, CD276, CD93, CDC42EP3, CDH11, CDK14, CHSY1, CKAP4, CNTLN, COL12A1, COL16A1, COL5A2, COL6A3, COLEC12, COLGALT1, CPE, DDR2, DIPK2A, DPYSL3, DYNC1I1, DZIP1, EBF1, ECM2, EMILIN1, ENPP1, EPB41L2, FAM114A1, FAP, FAT4, FBLN7, FERMT2, FGFR1, FHOD1, FKBP10, FKBP7, FKBP9, FLT4, FRMD4B, GALNT1, GOLIM4, GPC4, GPX7, GXYLT2, HAPLN3, HM13, IBTK, IMPDH1, ITGA10, ITGA11, ITGB5, JAG1, JAM3, KDELR2, LEPR, LETM2, LMAN1, LOX, LRRC45, LTBP1, LUM, LXN, MAGED1, MAMDC2, MAP1A, MAP1B, MEF2A, MFAP2, MICAL3, MRC2, MXRA8, MYO1D, MYO6, NOTCH3, NPR2, OLFML2A, OLFML3, OMD, P3H1, PALLD, PCOLCE, PDE4DIP, PDGFD, PDGFRL, PGF, PLA2G4A, PLA2R1, PLOD2, PLOD3, PLVAP, PLXNA2, PLXND1, PRRX1, PSMD8, PTX3, PYCR1, QPCT, RAI14, RANBP3L, RAP2C, RCN3, RERG, RFTN2, RGL1, RGS3, ROBO1, ROBO2, RPGRIP1L, RYK, SATB2, SEC23A, SEC24D, SEC31A, SEMA5A, SERPINH1, SERTAD4, SH3PXD2A, SHC1, SHOX2, SLC39A7, SLC8A3, SLIT3, SMAD9, SNCAIP, SPARC, SPON1, STARD13, STXBP6, TENT5A, TGFB1I1, TMEM119, TMEM184B, TMEM214, TNC, UNC5B, VASN, VDR, YIPF3

Column: pcbi.1009450.s009.xlsx-Module_4-Genes
Caption: 5 gene co-expression modules associated with the Z matrix. The modules are given in **S5 File**  Gene modules.(XLSX)  Click here for additional data file
Genes (68): AHCY, AMD1, ATE1, BANK1, BLNK, BTAF1, BTK, CD22, CD37, CSTF3, CYB561A3, DDX21, DMXL1, DNAAF2, EBAG9, EIF3K, EIF3M, EIF4B, FBL, GEN1, GRK3, HSD17B4, IMPDH2, MAP4K1, MDN1, MEI4, MTREX, MYCBP2, NAP1L1, PA2G4, PHB2, PIKFYVE, PLCG2, PLEKHO1, PRKCD, PTDSS1, PTPN6, PXK, RACK1, RAP1A, RASGRP3, RBM17, RFC2, RGS19, RPF1, RPL10A, RPL22L1, RPL35, RPL8, RPLP0, RPS12, RPS15, RPS16, RPS23, RPS5, RPS7, SAMSN1, SESN1, SETDB2, SMC6, SNX2, TFEB, TLR1, TMEM131L, TOMM70, USP34, UTP20, WDFY4

Column: pcbi.1009450.s009.xlsx-Module_5-Genes; pcbi.1009450.s011.xlsx-Module_5_gene_detail_for_TLSA-CTD_Database_queries
Caption: 5 gene co-expression modules associated with the Z matrix. The modules are given in **S5 File**  Gene modules.(XLSX)  Click here for additional data file
Genes (160): ADNP, ANXA6, ARAP2, ARHGDIA, ARHGEF6, ARID1A, ARID2, ATP8A1, BAZ1B, BCOR, BIN2, CAB39, CAPN1, CCAR2, CCR7, CD2, CD3G, CD5, CD84, CELF2, CHD3, CIT, CRAMP1, CREBBP, CRLF3, CTPS1, CTSW, CYFIP2, CYTH1, DDIT4, DDX23, DDX42, DGKA, DGKD, DGKZ, DIAPH1, DNM2, DOCK11, DOCK2, DUSP2, EDEM1, EDEM3, EHMT1, EP300, EP400, ETS1, FAM120A, FAM193B, FBXW7, FKBP5, FMNL1, FYB1, FYN, GAK, GIT2, GMIP, GRAMD1A, GRAP2, GRK5, H3-3B, HDAC7, HNRNPUL1, IGFBP4, IKZF1, IKZF2, IL21R, IL4R, INPP4B, ITGAL, ITK, ITPKB, ITPR3, JAK1, JARID2, KAT6A, KDM2B, KIF21B, KLHL36, KMT2B, KMT2E, KMT5B, LBR, LCK, LCP2, LEF1, LMO4, LRCH4, LSP1, MADD, MALT1, MAP3K1, MED13, MGAT5, MLLT6, MRTFA, MYB, NFATC2, NLRC5, NSD1, NUMA1, PAG1, PCNT, PCNX1, PEAR1, PHF2, PIK3CD, PIP4K2B, PITPNM2, PLCG1, PPP1R16B, PPP2R5C, PPP6R3, PRKCH, PRR12, PRRC2B, PTK2B, PTPN7, PTPRC, RASAL3, RCSD1, REV1, RFTN1, RGS10, RNF40, SEMA4A, SETD3, SF1, SFMBT2, SH2D3C, SH3KBP1, SHMT1, SLA, SLC27A1, SLC38A1, SLC7A6, SMG6, SORL1, SPIN1, STAT5B, STK17A, STMN1, SUN2, SVIL, TACC1, TBC1D2B, TERF2IP, TESPA1, TNIP1, TNRC6A, TP53BP1, TRERF1, TRIM4, TSPAN5, UBE2Q1, UHRF1, USP7, ZBTB11, ZFP36L2, ZNF135, ZNF362

Column: pcbi.1009450.s011.xlsx-Module_1_gene_detail_for_PULM-CTD_disease_queries
Caption: cancer. The biomarker hypotheses collected from Figs 6–11 are shown in Fig 12. See **S7 File**  Annotations: Gene detail.(XLSX)  Click here for additional data file
Genes (225): ABCA3, ABR, ACACA, ACADM, ACLY, ACSL5, ADAM28, ADAM33, ADAM9, ADGRF5, ALCAM, AMFR, ANKRD12, ANO6, AP1G2, AP1S3, AP2A2, AP3S2, APMAP, ARG2, ARHGAP12, ARHGAP29, ARHGAP5, ARID4B, ASAH1, ATL2, ATL3, ATP11A, BACH1, BAZ2B, BCAM, C2orf68, CAST, CCNG2, CD38, CD44, CD47, CDC50A, CDO1, CDS1, CELSR2, CERT1, CFI, CGNL1, CPNE3, CRIM1, CTSH, CYB561, CYBRD1, CYP7B1, DAB2IP, DDR1, DHCR24, DHRS7, DNAJC3, DOCK9, DPYD, DRAM1, DRAM2, DSG2, EFEMP1, EGFR, ELAPOR1, ENPP4, ENPP5, ESRP1, ETV4, EXPH5, EXT2, F11R, FADS1, FADS2, FADS3, FAT1, FBLN5, FBXO9, FCHO2, FILIP1, FKBP11, FNDC3A, FOXP4, GDA, GGCX, GNPAT, GOLGA4, GOLGB1, GPAM, GPRC5A, GRAMD1C, GSTO1, IL13RA1, IL1R1, INSIG1, IQGAP1, ISCA2, ITGA3, ITGA7, IVNS1ABP, JUP, KDM3A, KIAA0319L, KTN1, LACTB2, LAMB3, LLGL2, LMO7, LPCAT1, LRRK2, LTBP2, MAN1A1, MBIP, MCCC1, MCF2L2, MCFD2, MCU, MECOM, MFSD2A, MGAT4A, MGAT4B, MICALL2, MID1IP1, MPC2, MSRB3, MTCH1, MTUS1, MYH14, MYL12B, MYO9A, MYOF, MYRF, NAPSA, NBR1, NCKAP1, NCOA4, NDRG2, NDUFV2, NECTIN2, NEDD9, NET1, NPEPPS, NPNT, NR1D2, NUDT9, OSBPL3, PACC1, PAPSS1, PATJ, PDCD6IP, PDK2, PFKFB2, PIK3C2A, PLBD1, PLXNB2, PPP2R5A, PRDX6, PREPL, PRKCI, PTGIS, PTPN12, PTPRF, RAB11FIP1, RBM47, RDX, RGL2, RHEB, RIMOC1, SARAF, SCARB2, SCEL, SCN9A, SCP2, SDC1, SDC4, SELENBP1, SEMA3C, SERPINI1, SHROOM3, SLC11A2, SLC22A3, SLC25A16, SLC39A8, SLC60A1, SMS, SNX25, SNX27, SNX4, SPINT1, SPTBN1, SREBF1, ST3GAL1, STAT3, SUCLG2, SUSD2, SUSD6, SYPL1, TAGLN2, TARBP1, TAX1BP1, TC2N, TGM2, TIMM22, TM9SF3, TMBIM6, TMC4, TMEM106C, TMEM150A, TMEM168, TMEM41B, TMEM63B, TMT1A, TNS1, TSC22D1, TSPAN13, UBAC2, UNC13B, USP3, USP54, WARS1, WASL, WDFY3, WWC1, WWP1, XDH, ZDHHC3, ZDHHC9

Column: pcbi.1009450.s011.xlsx-Module_2_gene_detail_for_MEL-CTD_disease_queries
Caption: cancer. The biomarker hypotheses collected from Figs 6–11 are shown in Fig 12. See **S7 File**  Annotations: Gene detail.(XLSX)  Click here for additional data file
Genes (204): ABCA9, ACTR1B, ADD1, AFF4, AHCYL2, AIDA, AKAP12, AKR1E2, AKT3, AP1S2, AP4E1, ARHGAP20, ARHGAP21, ARHGAP24, ARHGAP31, ARHGAP32, ARHGEF10, ARID5B, ART3, ASAP2, ATP2C1, B3GNT2, B4GALT5, BACE2, BNC2, BTBD1, BTBD3, BZW2, C1orf21, CAB39L, CABLES1, CADM1, CAMSAP2, CAPG, CAPN5, CCDC88A, CDC42BPA, CDK2, CDYL, CEP152, CEP170, CERS6, CFAP263, CFL2, CHL1, CHN2, CLCN4, CLCN6, CLDND1, CLIC4, COMT, COPS2, CREB3L2, CRYAB, CSNK2A2, CTDSP2, CTNNA1, CTTN, DAAM1, DENND5A, DHODH, DMXL2, DNAJC13, DOCK1, DOCK7, DOP1B, DPYSL2, DYNC1LI2, EDNRB, EGFLAM, EHBP1, EID1, ELMO2, EMP1, ENC1, EPS8, ERF, ETV5, FARP1, FBLN2, FBXW2, FGD6, FOLH1, FRAS1, GAB1, GALK2, GAS7, GHR, GIPC1, GM2A, GNAI1, GPATCH8, GPNMB, HIPK2, HMCN1, IFRD1, IL33, IST1, ITPKC, JUN, KCTD9, KDM6B, KIAA1191, KIF1B, KIF21A, KIF3C, KIFC3, KLHL5, LAMP2, LARGE1, LGALS8, LGI4, LHFPL2, LIMA1, LIMD1, LPCAT2, LRRFIP2, LYST, MAGEH1, MAP4, MAPK6, MBNL2, MMP2, MOCOS, NAV2, NFE2L2, NQO1, NRCAM, NTN4, PANX1, PAPPA, PHC2, PICALM, PKNOX2, PLCB4, PLEKHO2, PLXDC1, PMEL, PPFIBP1, PPP2CB, PSME4, PTK2, PTPRG, PYROXD2, RAB38, RELL1, RENBP, RND3, RNF144A, RNF6, RPS6KA2, RTKN, S100A6, SASH1, SCG3, SDC3, SEC14L1, SEC24B, SECISBP2L, SEMA4C, SERPINE2, SGPL1, SH3BP4, SHC4, SIN3B, SLC18B1, SLC24A5, SLC25A25, SLC30A9, SLC39A14, SLCO3A1, SNTB1, SPAG9, SPPL2A, SQSTM1, SRCIN1, STARD9, STIM1, SYNE2, TANC2, TAX1BP3, TENM3, TEX2, TIGAR, TMCC2, TNK2, TOM1L2, TRIOBP, TRPM7, TTL, TUBB2A, UBL3, USP42, USP6NL, USP8, VAMP3, VAMP5, WEE1, WWC3, ZCCHC14, ZEB2, ZFAND5, ZNF462, ZNF503

Column: pcbi.1009450.s011.xlsx-Module_3_gene_detail_for_OSA-CTD_disease_queries
Caption: cancer. The biomarker hypotheses collected from Figs 6–11 are shown in Fig 12. See **S7 File**  Annotations: Gene detail.(XLSX)  Click here for additional data file
Genes (158): ADAMTS17, ADAMTS2, ADCY3, ADK, ALDH1L2, ALPL, AMOT, AMOTL2, ANO5, ASPSCR1, AXL, BAG2, BICC1, C1QTNF6, C1orf198, CALD1, CALU, CASK, CCDC150, CCDC80, CD200, CD276, CD93, CDC42EP3, CDH11, CDK14, CHSY1, CKAP4, CNTLN, COL12A1, COL16A1, COL5A2, COL6A3, COLEC12, COLGALT1, CPE, DDR2, DIPK2A, DPYSL3, DYNC1I1, DZIP1, EBF1, ECM2, EMILIN1, ENPP1, EPB41L2, FAM114A1, FAP, FAT4, FBLN7, FERMT2, FGFR1, FHOD1, FKBP10, FKBP7, FKBP9, FLT4, FRMD4B, GALNT1, GOLIM4, GPC4, GPX7, GXYLT2, HAPLN3, HM13, IBTK, IMPDH1, ITGA10, ITGA11, ITGB5, JAG1, JAM3, KDELR2, LEPR, LETM2, LMAN1, LOX, LRRC45, LTBP1, LUM, LXN, MAGED1, MAMDC2, MAP1A, MAP1B, MEF2A, MFAP2, MICAL3, MRC2, MXRA8, MYO1D, MYO6, NOTCH3, NPR2, OLFML2A, OLFML3, OMD, P3H1, PALLD, PCOLCE, PDE4DIP, PDGFD, PDGFRA, PDGFRL, PGF, PLA2G4A, PLA2R1, PLOD2, PLOD3, PLVAP, PLXNA2, PLXND1, PRRX1, PSMD8, PTX3, PYCR1, QPCT, RAI14, RANBP3L, RAP2C, RCN3, RERG, RFTN2, RGL1, RGS3, ROBO1, ROBO2, RPGRIP1L, RYK, SATB2, SEC23A, SEC24D, SEC31A, SEMA5A, SERPINH1, SERTAD4, SH3PXD2A, SHC1, SHOX2, SLC39A7, SLC8A3, SLIT3, SMAD9, SNCAIP, SPARC, SPON1, STARD13, STXBP6, TENT5A, TGFB1I1, TMEM119, TMEM184B, TMEM214, TNC, UNC5B, VASN, VDR, YIPF3

Column: pcbi.1009450.s011.xlsx-Module_4_gene_detail_for_BLSA-CTD_disease_queries
Caption: cancer. The biomarker hypotheses collected from Figs 6–11 are shown in Fig 12. See **S7 File**  Annotations: Gene detail.(XLSX)  Click here for additional data file
Genes (69): AHCY, AMD1, ATE1, BANK1, BLNK, BTAF1, BTK, CD22, CD37, CSTF3, CYB561A3, DDX21, DMXL1, DNAAF2, EBAG9, EIF3K, EIF3M, EIF4B, FBL, GEN1, GRK3, HSD17B4, IMPDH2, MAP4K1, MDN1, MEI4, MTREX, MYCBP2, NAP1L1, PA2G4, PHB2, PIKFYVE, PLCG2, PLEKHO1, PRKCD, PTDSS1, PTPN6, PXK, RACK1, RAP1A, RASGRP3, RBM17, RFC2, RGS19, RPF1, RPL10A, RPL22L1, RPL35, RPL8, RPLP0, RPS12, RPS15, RPS16, RPS23, RPS5, RPS7, SAMSN1, SESN1, SETDB2, SMC6, SNX2, TFEB, TLR1, TMEM131L, TOMM70, UBR7, USP34, UTP20, WDFY4
